Source: Rummagene, which extracts columns of genes from supplementary tables. Genes are given as human symbols even where the study used another organism, and not in the table's order.

Genes (13): MIF, CCL7, CCL27, CXCL12, IL6, LIF, CXCL1, IL18, TNFSF10, KITLG, IL3, CXCL9, HGF
Column: fncel-11-00263.nxml--Analyte
Caption: were analyzed in serum of four patients of the family and a set of **1**  Serum cytokines in patients diagnosed with migraineIL-1aIL-2RAIL-3IL-6IL-12(p40)IL-16IL-18CCL7CCL27CXCL1CXCL9CXCL12HGFIFNαLIFM-CSFMIFβ-NGFSCFSCGF-βTNFβTRAIL

Paper: PMC5581831
